Gene lists read by software from the paper's tables and supplementary files (Rummagene). Names were converted to human gene symbols, whatever the organism studied; row order is not kept.

Genes (22): PCCB, DHODH, FARP2, MS4A6A, DIP2B, GALNT2, HNF4A, CHD9, FGB, IL6R, CPS1, PLEC, RAB5C, TMEM87A, GIMAP6, NLRP3, SH2B3, PDIA5, TTC17, JMJD1C, SPPL2A, DOK7
Column: pone.0167742.s007.xlsx-S3_Table-Unnamed_2
Caption: study (S1 Fig and S2 Fig). These loci are described in further detail in **S3 Table**  Annotation of loci significant in the HapMap GWA study, 1000G GWA study, or both.(XLSX)  Click here for additional data file

Genes (21): IL6R, NLRP3, ACAD10, PDIA5, SPPL2A, DIP2B, CD300LF, GIMAP6, CAPN3, JMJD1C, CHD9, SHANK3, CPS1, PPP2R3A, TTC17, HDLBP, RAB5C, PKD1L3, GALNT2, HNF4A, GADD45G
Column: pone.0167742.s007.xlsx-S3_Table-Unnamed_9

Paper: PMC5249120
